Paper: PMC9472214
Source: Rummagene, which extracts columns of genes from supplementary tables. Genes are given as human symbols even where the study used another organism, and not in the table's order.

Column: Table2.XLSX-Sheet2-Unnamed_1
Caption: Click here for additional data file
Genes (556): ACKR3, ADM, ADORA2A, ADORA2B, AHR, AIM2, AK4, AKAP12, ALDOA, ALDOB, ALDOC, AMPD3, ANGPTL4, ANKZF1, ANXA1, ANXA2, ATF3, ATP7A, B2M, B3GALT6, B4GALNT2, BCAN, BCL2, BGN, BHLHE40, BLNK, BMP1, BMP10, BMP15, BMP2, BMP2K, BMP3, BMP4, BMP5, BMP6, BMP7, BMP8A, BMP8B, BMPER, BMPR1A, BMPR1B, BMPR2, BNIP3L, BRS3, BST2, BTG1, BTLA, BTNL2, CA12, CASP6, CAV1, CAVIN1, CAVIN3, CCL1, CCL11, CCL13, CCL14, CCL15, CCL16, CCL17, CCL18, CCL2, CCL20, CCL21, CCL22, CCL23, CCL24, CCL25, CCL26, CCL27, CCL28, CCL3, CCL3L1, CCL3L3, CCL4, CCL4L1, CCL5, CCL7, CCL8, CCN1, CCN2, CCN5, CCND1, CCNG2, CCR1, CCR10, CCR2, CCR3, CCR4, CCR5, CCR6, CCR7, CCR8, CCR9, CCRL2, CD14, CD160, CD19, CD2, CD200, CD200R1, CD226, CD244, CD27, CD274, CD276, CD28, CD40, CD40LG, CD44, CD48, CD58, CD70, CD80, CD86, CD8B, CDKN1A, CDKN1B, CDKN1C, CHST2, CHST3, CITED2, COL5A1, CP, CSF1, CSF1R, CSF2, CSF2RA, CSF2RB, CSF3, CSF3R, CSRP2, CTLA4, CX3CL1, CX3CR1, CXCL1, CXCL10, CXCL11, CXCL12, CXCL13, CXCL14, CXCL16, CXCL17, CXCL2, CXCL3, CXCL5, CXCL6, CXCL8, CXCL9, CXCR1, CXCR2, CXCR3, CXCR4, CXCR5, CXCR6, DCN, DDIT3, DDIT4, DDX4, DPYSL4, DTNA, DUSP1, EDN2, EFNA1, EFNA3, EGFR, ENO1, ENO2, ENO3, EPO, EPOR, ERO1A, ERRFI1, ETS1, EXT1, F3, FAM162A, FBP1, FOS, FOSL2, FOXO3, GAA, GALK1, GAPDH, GAPDHS, GBE1, GCK, GCNT2, GLRX, GNLY, GPC1, GPC3, GPC4, GPI, GPR146, GRHPR, GYS1, GZMA, GZMB, HACL2, HAS1, HAVCR2, HDLBP, HEXA, HFE, HHLA2, HK1, HK2, HLA-A, HLA-B, HLA-C, HLA-DMA, HLA-DMB, HLA-DOA, HLA-DOB, HLA-DPA1, HLA-DPB1, HLA-DQA1, HLA-DQA2, HLA-DQB1, HLA-DQB2, HLA-DRA, HLA-DRB1, HLA-DRB5, HLA-E, HLA-F, HLA-G, HMOX1, HOXB9, HS3ST1, HSPA5, ICAM1, ICOS, ICOSLG, IDO1, IDO2, IDS, IER3, IFIT1, IFIT2, IFIT3, IFITM3, IFNA1, IFNA10, IFNA13, IFNA14, IFNA16, IFNA17, IFNA2, IFNA21, IFNA4, IFNA5, IFNA7, IFNA8, IFNAR1, IFNAR2, IFNB1, IFNE, IFNG, IFNGR1, IFNGR2, IFNK, IFNL1, IFNL2, IFNL3, IFNLR1, IFNW1, IGFBP1, IGFBP3, IL10, IL10RA, IL10RB, IL11, IL11RA, IL12A, IL12B, IL12RB1, IL12RB2, IL13, IL13RA1, IL13RA2, IL15, IL15RA, IL16, IL17B, IL17C, IL17D, IL17F, IL17RA, IL17RB, IL17RC, IL17RD, IL17RE, IL17REL, IL18, IL18BP, IL18R1, IL18RAP, IL19, IL1A, IL1B, IL1R1, IL1R2, IL1RAP, IL1RAPL1, IL1RAPL2, IL1RN, IL2, IL20, IL20RA, IL20RB, IL21, IL21R, IL22, IL22RA1, IL22RA2, IL23A, IL23R, IL24, IL25, IL26, IL27, IL27RA, IL2RA, IL2RB, IL2RG, IL3, IL31RA, IL32, IL33, IL33R, IL34, IL36A, IL36B, IL36G, IL36R, IL36RN, IL37, IL38, IL3RA, IL4, IL4I1, IL4R, IL5, IL5RA, IL6, IL6R, IL6ST, IL7, IL7R, IL9R, ILDR1, ILDR2, ILF2, ILF3, ILK, ILKAP, INHA, IRF1, IRF7, IRS2, ISG15, ISG20, ITGA2, JMJD6, JUN, KDELR3, KDM3A, KIF5A, KIR3DL1, KLF6, KLF7, KLHL24, LAG3, LAIR1, LALBA, LARGE1, LDHA, LDHC, LGALS9, LGMN, LOX, LXN, MAFF, MAP3K1, MIF, MMP7, MT1E, MT2A, MX1, MX2, MXI1, MYH9, NAGK, NCAN, NDRG1, NDST1, NDST2, NECTIN3, NEDD4L, NFIL3, NOCT, NOX1, NR3C1, NRP1, OAS1, OAS2, OAS3, P4HA1, P4HA2, PAM, PCK1, PDCD1, PDCD1LG2, PDGFB, PDK1, PDK3, PFKFB3, PFKL, PFKP, PGAM2, PGF, PGK1, PGM1, PGM2, PHKG1, PIM1, PKLR, PKP1, PLA2G2A, PLA2G2D, PLAC8, PLAT, PLAUR, PLIN2, PNRC1, PPARG, PPARGC1A, PPFIA4, PPP1R15A, PPP1R3C, PRDX5, PRF1, PRKCA, PTGES, PTGS2, PYGM, RBPJ, REL, RETNLB, RORA, RRAGD, RSAD2, S100A4, SAP30, SCARB1, SDC2, SDC3, SDC4, SELENBP1, SELP, SERPINE1, SIAH2, SLAMF1, SLC25A1, SLC2A1, SLC2A3, SLC2A5, SLC37A4, SLC6A6, SRPX, STAT1, STBD1, STC1, STC2, SULT2B1, TAP1, TBX21, TES, TGFA, TGFB1, TGFB1I1, TGFB2, TGFB3, TGFBI, TGFBR1, TGFBR2, TGFBR3, TGFBRAP1, TGM2, TIGIT, TIPARP, TIPE1, TIPE2, TIPE3, TIRAP, TKTL1, TLR2, TMEM45A, TMIGD2, TNF, TNFAIP1, TNFAIP3, TNFAIP6, TNFAIP8, TNFRSF10A, TNFRSF10B, TNFRSF10C, TNFRSF10D, TNFRSF11A, TNFRSF11B, TNFRSF12A, TNFRSF13B, TNFRSF13C, TNFRSF14, TNFRSF17, TNFRSF18, TNFRSF19, TNFRSF1A, TNFRSF1B, TNFRSF21, TNFRSF25, TNFRSF4, TNFRSF6B, TNFRSF8, TNFRSF9, TNFSF10, TNFSF11, TNFSF12, TNFSF12-TNFSF13, TNFSF13, TNFSF13B, TNFSF14, TNFSF15, TNFSF18, TNFSF4, TNFSF8, TNFSF9, TPBG, TPD52, TPI1, TPO, TPST2, UGP2, VEGFA, VHL, VIM, VLDLR, VSIR, VTCN1, WSB1, XCL1, XCL2, XPNPEP1, ZFP36, ZNF292

Column: Table4.XLSX-Sheet2-Table-S4_The_Coefficient_of_the_Risk_Factor
Caption: Click here for additional data file
Genes (7): DLAT, GSS, ISCA2, LIAS, NDUFA8, NDUFB2, TIMMDC1

Column: Table1.XLSX-Sheet2-Table-S1_The_cuproptosis_gene; Table3.XLSX-Sheet1-Table-S3_The_Output_of_the_Cox_regression
Caption: Click here for additional data file
Genes (25): ATP7A, ATP7B, CDKN2A, DLAT, DLD, FDX1, GLRX5, GLS, GSS, ISCA2, LIAS, LIPT1, MTF1, NDUFA1, NDUFA8, NDUFB10, NDUFB2, NDUFB6, NDUFC1, NDUFC2, NDUFV2, PDHA1, PDHB, SLC31A1, TIMMDC1
